Source: Rummagene, which extracts columns of genes from supplementary tables. Genes are given as human symbols even where the study used another organism, and not in the table's order.

Genes (268): AACS, ABCA1, ABCA12, ABCC2, ABCD3, ABHD17B, ACAA2, ACACA, ACSL4, ACSM4, ACSM5, ACSS3, ADAMTS5, ADGRA1, ADGRG7, AHSG, AIF1L, ANGPT1, ANK3, ANKRD10, ANKRD12, APOA4, ARHGAP10, ARID5B, ARL13B, ARMH4, ARSB, ASPA, ASTN1, ATIC, AUTS2, B4GALT6, BMF, BRF1, CA4, CACNA1D, CARHSP1, CD83, CDH13, CEP78, CEP85L, CERS6, CFAP70, COL26A1, COL6A2, COL6A3, COQ2, COQ8A, CORIN, CPEB2, CPNE4, CPXM2, CRTC1, CS, CSRP1, CTNNB1, DCUN1D2, DEPTOR, DGKH, DHX37, DIS3L2, DOCK9, DOK6, DSE, DST, EAF2, EEF1AKMT1, EEPD1, EFCC1, EGFR, ELL, ELOVL1, ELOVL6, EMB, EPCAM, ESR2, EXOC4, FABP7, FAM114A1, FAM117B, FAM184A, FAT4, FCHSD2, FMN2, FOXP1, FOXP4, FRMD4A, FRMD4B, FRYL, GBE1, GDPD5, GRIK4, GRIP2, GUCY1A2, HDAC9, HECW2, HID1, HIVEP2, HNF4A, HORMAD2, HS1BP3, HSPBAP1, HYDIN, IGF2BP1, IMPG2, INHBA, INPP4A, IPO13, ITPR1, JUP, KANK1, KCNJ5, KIAA0930, KIF15, KIF9, KLF10, KLF15, LACTB2, LANCL3, LCORL, LIPI, LRP6, LYN, LYPLA1, MAML3, MAP3K20, MARVELD3, MBOAT1, MCU, MEAK7, MECOM, MED12, MEGF11, MEI1, MELTF, MGAT4B, MOB1B, MT-ND4, MT-ND4L, MT-ND5, MT-ND6, MTA3, MTERF2, MTHFD1, MTR, MTURN, MYO16, MYOM1, NAV2, NCF2, NFATC1, NFATC2, NFE2L1, NOC4L, NPLOC4, NPNT, NR4A3, NTRK2, NUFIP2, OSGIN1, OTOP2, P4HA1, PACSIN2, PCMTD1, PCSK6, PDE1A, PDE4B, PDE7B, PDE8A, PEPD, PFKFB3, PIBF1, PIGU, PIKFYVE, PLAGL1, PLXND1, PPFIA2, PPP6R2, PRAG1, PRKG1, PRPS2, PSD3, PSME4, PTPN14, RALGPS2, RASD1, RBKS, RBP7, RBPJ, RECK, RELN, RFTN1, RFX3, RIC3, RIMBP2, ROBO1, RRBP1, RRM1, RRM2B, RSU1, SALL1, SCARF2, SCD, SEC31B, SEL1L3, SETDB2, SGSM3, SH3BP5, SH3RF3, SIRT1, SLC22A23, SLC2A12, SLC2A2, SLC37A1, SLC4A10, SLC7A10, SLIT3, SLMAP, SNTB2, SOAT1, SORCS2, SOX6, SPATA7, SPRY1, SRGN, SUCLA2, SUGCT, SYPL1, TADA2A, TAGLN3, TAL1, TBC1D1, TBC1D19, TBC1D7, TBK1, TFCP2L1, TFDP2, TGIF2, THSD7A, THSD7B, TM4SF18, TMC7, TMEM132D, TNC, TNFRSF21, TPPP, TRIM36, TRPC7, TTC38, TTF2, UBR2, USP5, USP54, VIPR1, VMP1, VWA8, WBP4, WDPCP, WDR73, WT1, WTIP, WWOX, WWP1, ZBTB16, ZBTB44, ZDHHC13, ZMAT4, ZYX
Column: 12864_2020_7305_MOESM6_ESM.xlsx-Sheet1-Unnamed_1
Caption: DEGs were defined (Supplementary Table S2), of which 318 overlapped with DMGs (Supplementary Table **S3**)  Additional file 6: Supplementary Table 3. Overlapping genes between DMGs and DEGs

Genes (1000): A2ML1, AACS, AASS, ABCA1, ABCA12, ABCB1, ABCB9, ABCC2, ABCD3, ABCG8, ABHD12B, ABHD17B, ABHD6, ACAA2, ACACA, ACAD10, ACAT2, ACBD7, ACOT13, ACOX3, ACSBG2, ACSL4, ACSL5, ACSM3, ACSS3, ADAMTS5, ADAMTS8, ADAMTSL2, ADAMTSL3, ADAMTSL5, ADD2, ADGRA1, ADGRG7, ADH1C, ADI1, ADO, ADRA1B, ADSL, AGA, AGO2, AGPAT2, AGTR2, AHSG, AIF1L, AK4, ALAD, ALAS1, ALB, ALDH1A1, ALDH4A1, AMACR, ANGPT1, ANGPT4, ANGPTL4, ANK1, ANK3, ANKRD10, ANKRD12, ANKRD13A, ANKRD16, ANO1, AP1S3, APELA, APOA1, APOA4, APOC3, AQP11, ARHGAP10, ARHGEF3, ARID5B, ARL13B, ARMH1, ARMH4, ARRB1, ARSB, AS3MT, ASAP3, ASIC1, ASNS, ASPA, ASPG, ASTN1, ATF4, ATIC, ATP11C, ATP1B1, ATP1B3, ATP1B4, ATP6V0D2, ATP8A1, AUTS2, AZIN1, B3GNT2, B4GALT6, BACE2, BARX2, BBIP1, BBS2, BCAR1, BCL6, BCL9, BCLAF3, BHLHE41, BID, BMF, BMP2, BMP5, BOC, BPIFB3, BRF1, BRINP1, BTG1, BUB1, BUB1B, C11orf52, C12orf75, C1QL1, C2orf66, C7, CA4, CA9, CACFD1, CACNA1D, CACNA1S, CACNB4, CADM3, CALCB, CAMK1D, CAMK2N1, CAMKK2, CARHSP1, CARMIL1, CASKIN2, CASP14, CCDC112, CCK, CCKAR, CCN5, CCNA2, CCNG2, CD83, CD99, CDC14B, CDCA3, CDH13, CDK11A, CDKN2A, CDKN2B, CEBPA, CEBPB, CEBPD, CENPA, CENPU, CEP19, CEP20, CEP78, CEP85L, CERS6, CFAP100, CFAP70, CFAP97D1, CHAF1B, CHCHD10, CHD1L, CHD7, CHRM2, CHRNA6, CHST15, CIP2A, CISH, CITED2, CLDN2, CLIC4, CLSTN2, CLTCL1, CLU, CLYBL, CMC2, CNDP2, COCH, COL13A1, COL1A1, COL26A1, COL6A2, COL6A3, COMMD8, COMT, COQ10B, COQ2, COQ8A, CORIN, CORO6, COXFA4L3, CPEB2, CPN1, CPNE4, CPS1, CPT1A, CPXM2, CREG1, CREG2, CREM, CRIP2, CRISPLD2, CRTAC1, CRTC1, CRYGN, CRYZ, CS, CSF1, CSF3, CSRP1, CSTA, CTBS, CTNNB1, CTR9, CTSC, CTSK, CTSZ, CX3CL1, CYB5A, CYCS, CYLD, CYP1A1, CYP2D6, CYP2R1, CYP7A1, DACT1, DALRD3, DAO, DBI, DCPH1, DCUN1D2, DDO, DDX24, DEPTOR, DERA, DEUP1, DGAT2, DGKH, DGKQ, DGLUCY, DHCR24, DHDH, DHFR, DHRS3, DHX32, DHX37, DIO2, DIO3, DIS3L2, DIXDC1, DLAT, DLC1, DMC1, DMTN, DNAAF1, DNAJC6, DNALI1, DNM1, DOCK9, DOK6, DOP1B, DPH2, DPH6, DPP4, DPYSL3, DST, DUSP1, DUSP14, DUSP15, DUT, EAF2, ECI1, EDA2R, EEF1AKMT1, EEPD1, EFCC1, EFHC1, EGFR, ELF3, ELL, ELL2, ELOVL1, ELOVL2, ELOVL6, ELP6, EMB, ENPP6, ENTPD5, ENTREP1, EPCAM, EPHA1, EPHX1, EPHX2, ERRFI1, ESAM, ESCO2, ESR2, EVC, EVC2, EXOC3L4, EXOC4, F2R, F2RL2, FA2H, FABP1, FABP4, FABP7, FADS2, FAHD1, FAM107A, FAM114A1, FAM117A, FAM117B, FAM184A, FAM53B, FASN, FAT2, FAT4, FBXL7, FBXL8, FBXO32, FCHSD2, FEN1, FERMT1, FETUB, FHOD1, FKBP5, FMN2, FMO3, FMO4, FMOD, FNDC3A, FNIP2, FOS, FOSL2, FOXC1, FOXP1, FOXP4, FPGS, FRMD4A, FRMD4B, FRMD5, FRYL, FST, FTH1, FXYD2, G0S2, GADD45B, GALE, GALNT16, GATA1, GBA2, GBE1, GCH1, GCNT4, GCNT7, GDPD1, GDPD5, GFI1B, GFRA1, GFRA3, GFUS, GGACT, GINS2, GJA5, GJB1, GJB2, GK5, GLTP, GLUL, GLYCTK, GMEB2, GMNN, GNB3, GNMT, GPAM, GPI, GPR137C, GPR162, GPT2, GREM2, GRIK4, GRIN3B, GRIP2, GSTA2, GSTA3, GSTCD, GTPBP10, GUCA1A, GUCY1A2, GZMA, H1-0, H2AJ, H3C10, H4C16, HAL, HAND2, HAO1, HAT1, HAUS8, HBEGF, HDAC9, HECA, HECW2, HEPH, HES1, HHLA1, HID1, HIVEP2, HK2, HKDC1, HMGB2, HMGCL, HNF4A, HNMT, HORMAD2, HPX, HS1BP3, HS6ST3, HSD17B12, HSDL2, HSPA2, HSPB1, HSPB9, HSPBAP1, HSPH1, HYDIN, IAH1, ICOSLG, IFT38, IGF2BP1, IGFALS, IGFBP1, IGFBP2, IGFBP4, IGLL1, IGSF10, IL10RB, IL12B, IL13RA1, IL18, IL1R1, IL33R, IMPG2, INHBA, INHBE, INPP4A, INPP5J, IPO13, IPPK, IRF1, IRF2BP2, IRS2, ITIH5, ITPKA, ITPR1, ITPRIP, IYD, JAKMIP2, JAM3, JMY, JUP, KANK1, KAT2B, KCNJ4, KCNJ5, KCNJ8, KCNK1, KCNT2, KEL, KIAA0319, KIAA0319L, KIAA0408, KIAA0930, KIAA1191, KIF15, KIF18B, KIF3A, KIF7, KIF9, KIFC3, KIRREL1, KLF10, KLF15, KLF9, KNSTRN, KRT17, L3HYPDH, LACTB2, LAD1, LAMB3, LANCL3, LCMT1, LCORL, LDHB, LEAP2, LFNG, LGALS8, LGALSL, LHX2, LIMD1, LIMK1, LINGO3, LIPC, LIPG, LIPI, LMBRD2, LOXL3, LPAR3, LPIN1, LPIN2, LRFN5, LRG1, LRP6, LRRC15, LRRC58, LRRC8C, LRRC8D, LSM4, LTC4S, LY6E, LY75, LYG2, LYN, LYPLA1, LYRM2, LYSMD4, LYVE1, MAD2L1, MAL2, MALL, MAML3, MAMLD1, MAP3K20, MAPK12, MAPK9, MAPKAPK2, MARCKS, MASP2, MBOAT1, MCL1, MCM2, MCM5, MCU, ME1, MEAK7, MECOM, MED12, MED24, MEGF11, MEI1, MELTF, METRNL, METTL14, MFGE8, MFSD2A, MGAT3, MGAT4B, MGAT5B, MGST3, MICU1, MIGA2, MIS12, MKNK2, MMP11, MMP23B, MMP9, MOB1B, MOSPD1, MPL, MPP1, MPPED1, MRC2, MRPS6, MT-CO1, MT-ND4, MT-ND4L, MT-ND5, MT-ND6, MTA3, MTERF2, MTHFD1, MTHFR, MTR, MTURN, MXRA7, MYCN, MYO16, MYOM1, MZT1, NAB1, NAE1, NAV2, NCALD, NCAPH, NCF2, NCOA4, NDUFC2, NEBL, NECAP2, NFATC1, NFATC2, NFE2L1, NFIL3, NFKBIA, NHLRC3, NIF3L1, NLGN3, NLN, NMNAT1, NOA1, NOC4L, NOCT, NPEPL1, NPLOC4, NPNT, NPTXR, NR1H3, NR2F1, NR4A1, NR4A2, NR4A3, NREP, NT5DC2, NTRK2, NUBPL, NUDT12, NUFIP2, NUSAP1, OAT, ODC1, ODF2, OLFML2B, OMA1, ONECUT2, ORMDL1, OSGIN1, OTOP2, OTUD1, OTULIN, P2RY1, P4HA1, PACSIN2, PALM, PANK1, PAQR7, PARK7, PBLD, PCCB, PCMTD1, PCNP, PCSK6, PDCD4, PDE1A, PDE4B, PDE7B, PDE8A, PDGFRB, PDILT, PDK3, PDK4, PEAR1, PEBP1, PECR, PEPD, PER2, PEX11A, PEX11G, PEX12, PEX26, PFKFB1, PFKFB3, PFKL, PGM1, PGM2, PGPEP1L, PHGDH, PHKA2, PHLDB1, PHYKPL, PIBF1, PIGU, PIKFYVE, PIM3, PISD, PKD2L2, PLA2R1, PLAGL1, PLBD1, PLCD3, PLEKHA6, PLIN1, PLIN2, PLIN4, PLK2, PLOD1, PLXNA2, PLXND1, PNPLA8, POGLUT1, POP4, POU6F1, PPARGC1A, PPEF1, PPFIA2, PPIA, PPID, PPM1K, PPP1R3B, PPP1R3C, PPP6R2, PRAG1, PRICKLE2, PRKAG3, PRKCH, PRKCQ, PRKG1, PRNP, PRPS2, PRPSAP2, PRR15L, PSAT1, PSMD14, PSME4, PSMG2, PTGER4, PTP4A1, PTPN14, PTPN2, PUS7L, PYCR1, PYGL, RAB32, RAI2, RALGPS2, RAMP2, RAPGEF3, RASD1, RASL11A, RASL12, RASSF7, RBKS, RBM24, RBP7, RBPJ, RBPMS, RDX, RECK, RELN, REN, RFTN1, RFX3, RGN, RGS2, RGS4, RHOBTB1, RIC3, RIDA, RILPL2, RIMBP2, RIOX2, RMDN1, RNASEL, RNASET2, RND2, RNF144B, RNF149, RNF168, RORC, RPL35A, RRBP1, RRM1, RRM2B, RSU1, RUNX3, S100A10, S100A9, S100Z, SALL1, SALL4, SARM1, SBNO2, SC5D, SCARF2, SCCPDH, SCD, SCD5, SCG2, SCN3B, SCNN1B, SCRN3, SDCBP2, SDHAF3, SEBOX, SEC22C, SEC31B, SECISBP2L, SEL1L3, SELENOI, SEMA3G, SEMA4B, SERPINF1, SERTM1, SETDB2, SFTPA1, SFTPA2, SGK1, SGK2, SGSH, SGSM3, SH2D4A, SH3BGRL2, SH3BP5, SH3GL3, SH3RF3, SIDT1, SIK1, SIRT1, SKP1, SKP2, SLC16A6, SLC19A1, SLC19A2, SLC22A23, SLC25A38, SLC25A47, SLC25A48, SLC2A12, SLC2A2, SLC37A1, SLC37A2, SLC41A2, SLC4A10, SLC52A3, SLC7A10, SLCO2A1, SLCO2B1, SLIT3, SLMAP, SMAD1, SMARCD2, SMC2, SMIM20, SMTN, SNTB2, SNX10, SNX11, SNX13, SNX7, SOAT1, SOCS3, SORCS2, SORL1, SOS1, SOS2, SOX6, SOX9, SPATA7, SPRY1, SPTLC2, SRCIN1, SRGN, SSTR1, ST6GALNAC1, ST6GALNAC2, STIM2, SUCLA2, SUGCT, SULF1, SYNM, SYPL1, TAAR1, TADA2A, TAGLN, TAGLN3, TAL1, TARP, TBC1D1, TBC1D19, TBC1D7, TBCA, TBCK, TBK1, TBX2, TBX20, TCHP, TET2, TEX9, TFCP2L1, TFDP2, TGIF2, THBD, THNSL2, THRSP, THSD7A, THSD7B, THY1, THYN1, TIMCC, TIMP2, TK1, TKFC, TLCD1, TLCD4, TLDC2, TLE3, TM4SF1, TM6SF2, TMC5, TMC7, TMCC2, TMCO4, TMEM119, TMEM120B, TMEM132D, TMEM144, TMEM171, TMEM177, TMEM184A, TMEM229B, TMEM267, TMEM98, TMPRSS12, TMPRSS9, TNC, TNFRSF21, TNNC1, TOB1, TOP2A, TOR1AIP2, TPI1, TPPP, TPPP3, TRAF1, TRIM14, TRIM24, TRIM35, TRIM36, TRIM54, TRMT5, TRMT61A, TRPC1, TRPC7, TSPAN1, TSTD3P, TTC32, TTC38, TTF2, TTLL9, TUBA1C, TUBA3E, TUBB4B, TULP1, TULP3, UBAC1, UBLCP1, UBR2, UCHL1, UCK2, UGDH, UPP2, UQCC5, USP5, USP54, VIL1, VIPR1, VMA12, VMP1, VRK2, VWA8, WAC, WBP4, WDPCP, WDR73, WDR86, WIPI1, WNK4, WNT10A, WNT11, WNT16, WNT6, WRAP73, WT1, WTAP, WTIP, WWOX, WWP1, XDH, ZBTB32, ZBTB44, ZC3H12D, ZDHHC13, ZMAT4, ZMYND10, ZNF385B, ZUP1, ZYG11B, ZYX
Column: 12864_2020_7305_MOESM5_ESM.xlsx-Sheet1-Unnamed_6
Caption: bisulfite sequencing (WGBS) and RNA-seq. A total of 1389 DEGs were defined (Supplementary Table **S2**)  Additional file 5: Supplementary Table 2. Identification and annotation of DEGs between two groups

Paper: PMC7789526
